Paper: PMC11302160
Gene lists read by software from the paper's tables and supplementary files (Rummagene). Names were converted to human gene symbols, whatever the organism studied; row order is not kept.

Column: 12943_2024_Article_2074.nxml-Table_1-Gene
Genes (9): COL4A4 CREB1 ERBB4 FN1 GAPDH KRAS NTRK2 PIK3R3 PPP2R5E
